Paper: PMC6944044
Gene lists read by software from the paper's tables and supplementary files (Rummagene). Names were converted to human gene symbols, whatever the organism studied; row order is not kept.

Column: gi-2019-17-4-e36.nxml--Target_gene_of_miRNA
Caption: targeted by miRNAs involved in cell proliferation, survival, protection from apoptosis, invasion, and migration (**Table 1**)  Linc00152-sponged miRNAs and their target genes, biological consequences in cancer cellsMcl-1Cell proliferationETS1PRKAA1Cell proliferation, cell invasion and migrationCDK9Akt2HIF-1αHOXA1FynCDK14
Genes (6): CDK14 CDK9 ETS1 HOXA1 MCL1 PRKAA1
